Source: Rummagene, which extracts columns of genes from supplementary tables. Genes are given as human symbols even where the study used another organism, and not in the table's order.

Genes (273): ABL1 ACE2 ADORA1 ADORA2A ADORA2B ADORA3 AGER AHSA1 AIM2 AKT1 ALK ANO6 ANXA1 ANXA2 APAF1 APIP APOE APOL1 ATF6 ATG3 ATG7 ATP6AP1 BAK1 BAX BCL2 BECN1 BHLHE40 BHLHE41 BIRC2 BIRC3 BNIP3 BRCC3 BRD4 BSG BST2 BTK CAMP CAPN1 CARD8 CASP1 CASP3 CASP4 CASP5 CASP6 CASP8 CASP9 CD14 CD274 CDC37 CDK9 CEBPB CEP55 CHI3L1 CHMP1A CHMP2A CHMP2B CHMP4A CHMP4B CHMP4C CHMP6 CHMP7 CHRFAM7A CITED2 CLEC5A CNR1 CRTAC1 CSNK1A1 CTSG CYCS DDX3X DHX9 DNMT1 DNMT3A DNMT3B DPEP1 DPP8 DPP9 DRD2 DUOX1 E2F4 EED EEF2K EGFR ELANE ELAVL1 EPHA2 ERP44 ETS1 EZH2 FADD FGF21 FMR1 FNDC4 FNDC5 FOXO3 FOXP3 FPR2 GBP1 GBP5 GJA1 GLMN GSDMA GSDMB GSDMC GSDMD GSDME GSK3B GSTO1 GZMA GZMB HDAC6 HKDC1 HSF1 HSP90AA1 HSP90AB1 HTRA1 HUWE1 ICAM1 IFI16 IFIH1 IKBKE IKZF1 IL13 IL13RA2 IL18 IL18BP IL1A IL1B IL1RN IL27 IL32 IRAK3 IRF1 IRF2 IRF3 IRGM JUN KIF23 LRPPRC LY96 LYST MALT1 MAP3K7 MAPK14 MDM2 MEFV MELK METTL14 METTL3 MIB1 MKI67 MLKL MMP1 MPEG1 MRE11 MST1 MUC20 MYD88 NAIP NCR1 NDUFA13 NEDD4 NEK7 NFE2L2 NFKB1 NFS1 NINJ1 NLRC4 NLRP1 NLRP13 NLRP3 NLRP6 NLRP7 NLRP9 NLRX1 NOS1 NOS2 NR1H2 ORMDL3 OSM P2RX7 PAK2 PANX1 PARP1 PCSK9 PDCD6IP PECAM1 PGF PIF1 PKN2 POLA1 POLA2 POP1 PPARG PRDM1 PRF1 PRIM1 PRIM2 PRMT5 PRTN3 PTEN PTGS2 PTPN11 PYCARD PYDC2 RAB5A RBBP4 RBBP7 RIPK1 RIPK3 SDHB SEC22B SERPINB1 SESN2 SETD7 SEZ6L2 SIGLEC14 SIRT1 SLC16A4 SLC30A7 SNIP1 SQSTM1 STAT3 STK4 STXBP2 STXBP3 SUZ12 TCEA3 TET2 TFAM TFAP2A TFG TLR2 TLR3 TLR8 TLR9 TNF TNFSF13B TP53 TP63 TRAF3 TRAF6 TREM1 TREM2 TRIM21 TRIM24 TRIM25 TRIM31 TRPM2 TSLP TUBB6 TXNIP UBE2D2 UBE2D3 UBR2 UCP1 ULK1 USF2 USP24 USP47 USP8 UTS2 VCAM1 VDR VIM VPS28 VPS4B VTN YWHAE YWHAZ ZBP1 ZDHHC1 ZNF532
Column: mmc1.xlsx-PYRgenes280-Gene_Symbol

Paper: PMC10772192
